Paper: PMC9929516
Gene lists read by software from the paper's tables and supplementary files (Rummagene). Names were converted to human gene symbols, whatever the organism studied; row order is not kept.

Column: can-22-2245_table_s5_suppst5.xlsx-qRT-PCR_Primers-Table_S5_Catalog_of_qRT-PCR_primers_CRISPR_guide_sequences_and_antibodies_used_in_this_study
Caption: Catalog of qRT-PCR primers, CRISPR guide sequences, and antibodies used in this study  Click here for additional data file
Genes (13): CD274, FAM110C, GPAA1, IFIT2, IFIT3, ISG15, MX1, OAS2, PARP12, PIGA, RPLP0, RSAD2, STAT2

Column: can-22-2245_table_s3_suppst3.xlsx-HupT3_sgTFAP4_TPM-Table_S3_expression_of_Hallmark_IFNγ_IFNα_gene_sets_in_HupT3_cells_following_TFAP4_knockout_and_overexpression; can-22-2245_table_s3_suppst3.xlsx-HupT3_oeTFAP4_TPM-Table_S3_expression_of_Hallmark_IFNγ_IFNα_gene_sets_in_HupT3_cells_following_TFAP4_knockout_and_overexpression
Caption: expression of Hallmark IFNγ/IFNα gene sets in HupT3 cells following TFAP4 knockout and overexpression  Click here for additional data file
Genes (224): ADAR, APOL6, ARID5B, ARL4A, AUTS2, B2M, BANK1, BATF2, BPGM, BST2, BTG1, C1R, C1S, CASP1, CASP3, CASP4, CASP7, CASP8, CCL2, CCL5, CCL7, CCRL2, CD274, CD38, CD40, CD47, CD69, CD74, CD86, CDKN1A, CFB, CFH, CIITA, CMKLR1, CMPK2, CMTR1, CNP, CSF1, CSF2RB, CXCL10, CXCL11, CXCL9, DDX60, DHX58, EIF2AK2, EIF4E3, ELF1, EPSTI1, FAS, FCGR1A, FGL2, FPR1, GBP2, GBP4, GBP6, GCH1, GMPR, GPR18, GZMA, HELZ2, HERC6, HIF1A, HLA-A, HLA-B, HLA-C, HLA-DMA, HLA-DQA1, HLA-DRB1, HLA-G, ICAM1, IDO1, IFI27, IFI30, IFI35, IFI44, IFI44L, IFIH1, IFIT1, IFIT2, IFIT3, IFITM1, IFITM2, IFITM3, IFNAR2, IL10RA, IL15, IL15RA, IL18BP, IL2RB, IL4R, IL6, IL7, IRF1, IRF2, IRF4, IRF5, IRF7, IRF8, IRF9, ISG15, ISG20, ISOC1, ITGB7, JAK2, KLRK1, LAMP3, LAP3, LATS2, LCP2, LGALS3BP, LPAR6, LY6E, LYSMD2, MARCHF1, MOV10, MT2A, MTHFD2, MVB12A, MVP, MX1, MX2, MYD88, NAMPT, NCOA3, NCOA7, NFKB1, NFKBIA, NLRC5, NMI, NOD1, NUB1, NUP93, OAS1, OAS2, OAS3, OASL, OGFR, P2RY14, PARP12, PARP14, PARP9, PDE4B, PELI1, PFKP, PIM1, PLA2G4A, PLSCR1, PML, PNP, PNPT1, PROCR, PSMA2, PSMA3, PSMB10, PSMB2, PSMB8, PSMB9, PSME1, PSME2, PTGS2, PTPN1, PTPN2, PTPN6, RAPGEF6, RBCK1, RIGI, RIPK1, RIPK2, RNF213, RNF31, RSAD2, RTP4, SAMD9, SAMD9L, SAMHD1, SECTM1, SELL, SELP, SERPING1, SLAMF7, SLC25A28, SOCS1, SOCS3, SOD2, SP110, SPPL2A, SRI, SSPN, ST3GAL5, ST8SIA4, STAT1, STAT2, STAT3, STAT4, TAP1, TAPBP, TDRD7, TENT5A, TMEM140, TMT1B, TNFAIP2, TNFAIP3, TNFAIP6, TNFSF10, TOR1B, TRAFD1, TRIM14, TRIM21, TRIM25, TRIM26, TRIM5, TXNIP, UBA7, UBE2L6, UPP1, USP18, VAMP5, VAMP8, VCAM1, WARS1, XAF1, XCL1, ZBP1, ZNFX1
